Paper: PMC7925823
Gene lists read by software from the paper's tables and supplementary files (Rummagene). Names were converted to human gene symbols, whatever the organism studied; row order is not kept.

Column: Table_2.xlsx-974-m6A候选基因集-expr_log-id
Caption: total of 974 differentially expressed genes were screened as m6A candidate gene set ( **Supplementary Table 2**)  Click here for additional data file
Genes (968): ABCA1 ABCA10 ABCA5 ABCA6 ABCB4 ABCB5 ABCC11 ABCC5 ABCC6 ABCG2 ABCG8 ABR ACACA ACLY ACOXL ACTL7B ADAM15 ADAM2 ADAM32 ADAM8 ADAMTS14 ADAMTS18 ADAMTS20 ADAMTSL1 ADAMTSL4 ADCY2 ADCY9 ADCYAP1 ADGRG5 ADGRL2 AGTPBP1 AHR AKAP6 ALDH1A1 ALK ALOX15B ALX1 AMN AMOTL1 AMZ1 ANK2 ANKDD1A ANKLE1 ANKRD12 ANKRD26 ANKRD50 ANKRD52 ANO7 ANXA1 AP3B2 AP3D1 APEH APOE APOL1 ARFGAP1 ARFGEF3 ARHGAP18 ARHGAP20 ARHGAP42 ARHGAP5 ARHGEF15 ARHGEF33 ARID2 ARID4A ARMC9 ASAH2 ASAP2 ASAP3 ASCC2 ASPN ASTN1 ASTN2 ASXL2 ATAD3B ATG2A ATP10A ATP11C ATP2A3 ATP6V0A1 ATP6V0D2 ATP8A2 ATP8B1 ATP8B3 ATP8B4 ATRNL1 ATXN10 AURKA B4GALNT3 BAIAP3 BANP BAZ1A BAZ2A BIRC6 BLTP3A BPTF BRD1 BRD10 BRWD3 BSN BZW2 C14orf93 C16orf46 C19orf38 C19orf44 C2CD2 C2orf80 C2orf81 C3 C8B CACNA1B CACNA2D4 CALD1 CAMSAP1 CAPN2 CAPN5 CAPN6 CAPS2 CASQ2 CATIP CATSPER3 CATSPERT CBLB CBX1 CC2D1A CC2D2A CCDC198 CCDC43 CCDC57 CCDC66 CCDC7 CCDC88C CCIN CCKBR CCNDBP1 CCNY CD163 CD5 CD59 CD7 CDA CDC40 CDH12 CDH6 CDHR5 CDK20 CDK4 CELSR1 CEP170 CEP350 CFAP126 CFAP221 CFAP36 CFAP95 CFH CFHR5 CHD5 CHD9 CHEK2 CHIT1 CHRNA6 CHST4 CIP2A CKAP2 CLCN4 CLINT1 CLN5 CLSPN CLVS2 CMYA5 CNBD1 CNBP CNGA1 CNGA3 CNOT1 CNTN3 CNTN6 CNTNAP5 COL18A1 COL1A2 COL4A3 COL4A6 COL6A1 COPA COPB2 COPS2 CORIN CPA6 CPD CPLANE1 CPLX1 CPPED1 CRLF2 CRTC2 CRYBB1 CSDE1 CSMD1 CSMD2 CSMD3 CSPP1 CTAGE6 CTBP2 CTNNA1 CTNND1 CTSD CYLC2 CYLD CYP2A6 CYP2U1 CYP7B1 CYTH4 DAAM2 DAPK3 DCAF4L2 DCAF6 DCDC2 DCHS1 DCX DDIT4L DEGS2 DENND2B DIP2C DKK2 DKK4 DLC1 DLGAP4 DLK1 DLL1 DLX6 DMBT1 DMRTB1 DNAH10 DNAH11 DNAH12 DNAH17 DNAH6 DNAJC24 DNER DNMT1 DNMT3B DNTTIP1 DOCK9 DPPA5 DRC2 DRC7 DSCAM DSP DTNB DUOX1 DUS1L DUSP15 DUSP22 DYNC1I1 DYSF E2F7 ECPAS ECRG4 ECT2 EDIL3 EDN3 EEA1 EGR4 EHBP1L1 EIF2S1 EIF3I EIF3L EIF4H EML6 ENOSF1 ENPP6 ENTPD5 EPB41 EPB41L1 EPB42 EPHA6 EPHB6 ERP27 ESR1 ESX1 ETS1 EVC EXOSC8 EXT2 EYS F10 F2RL1 FABP1 FABP12 FAM131C FAM135B FAM13C FAM184A FAM186A FAM194C FAM47B FAT2 FBXL4 FBXO40 FBXO47 FCRLA FEM1B FGA FGF13 FHDC1 FIG4 FKBP11 FLG FLI1 FLII FLNA FLNC FMN2 FMNL3 FMO3 FOSL2 FOXK1 FOXL1 FREM2 FRMD4B FRS3 FRYL FSCB FSD1 FZD10 FZD6 GABBR2 GABRB3 GABRQ GAS2L2 GBA1 GBP6 GCDH GDAP1 GFPT2 GHSR GJA3 GK2 GLCE GLI3 GLIPR1L2 GLTPD2 GM2A GNE GNL1 GPAM GPHRB GPR156 GPR179 GPR20 GREB1L GRHL2 GRIN2A GRIN3B GRM4 GRM7 GSK3B GTF2E2 GTF2H4 GUCA1C GUCA2B H1-3 H2AP HACD1 HAO2 HAS1 HDAC11 HEATR3 HECW2 HERC1 HERC2 HERC5 HFE HIPK2 HIVEP2 HMCN1 HNF4A HOXB1 HOXB13 HOXC10 HOXD11 HPSE HRNR HSP90AA1 HSPA6 HTR2A HYDIN HYI IBSP IFI44L IFT122 IGDCC3 IGDCC4 IGF1R IGF2BP2 IGFBP3 IGSF10 IK IL17RA IL31RA IMPACT INA INSYN1 INTS1 IPO11 IRAK3 IRX3 IRX4 ISL1 ITCH ITGA9 ITGAX ITPRID1 JAK1 JAK2 JMJD1C KALRN KATNAL1 KATNIP KCNF1 KCNH8 KCNJ3 KCNJ9 KCNMB1 KCNQ2 KCNRG KDELR3 KDM3A KDM4B KDM5B KIAA0040 KIF15 KIF19 KIF21A KIF22 KIF9 KIN KLF6 KLF8 KLHDC7A KLHL1 KLHL4 KMT5B KSR2 LAMA1 LAMC1 LARP7 LAS1L LCN2 LCN9 LDHAL6A LGALS3BP LGSN LINGO3 LMO7 LMOD1 LMTK2 LONP1 LPA LRBA LRIT2 LRP1B LRP2 LRRC14 LRRC17 LRRC23 LRRC37A2 LRRC4C LRRC7 LRRC8D LRRCC1 LRRK1 LRRK2 LRRN3 LRRTM4 LTBP1 LTBP3 MAB21L1 MAD1L1 MAGEC1 MAGEE1 MANBA MAP2K1 MAP3K10 MAP3K5 MAP7 MAPK1 MAPK15 MASP1 MAST4 MATN2 MATR3 MBNL1 MBOAT1 MBOAT2 MC5R MCCC2 MCF2 MEIOC MEP1A METTL14 MGAT4B MKI67 MKLN1 MKRN1 MLLT10 MMP11 MMP16 MMP17 MMRN1 MORC1 MOSPD1 MPO MRGPRX1 MRNIP MRPL13 MRPS23 MRPS27 MS4A1 MSH6 MTA1 MTMR10 MTMR14 MTMR8 MTX1 MUC13 MUC15 MUC16 MUC17 MUC4 MUC6 MYH15 MYH7 MYL11 MYO15A MYOM2 MYSM1 NAA16 NAAA NALF1 NAV3 NBAS NCBP2 NCKAP5 NCKIPSD NCOR2 NES NETO1 NEUROD4 NEUROD6 NFASC NFX1 NFYC NGRN NHLRC3 NIBAN1 NIN NIPA2 NISCH NKX6-2 NLRP4 NLRP9 NLRX1 NOB1 NOP14 NOXO1 NPEPL1 NPHS1 NRAS NRG2 NRN1 NRXN1 NSL1 NTNG1 NUB1 NUCB1 NUMA1 NUP133 NUP205 NUP43 OAS2 OBSL1 OCEL1 OCRL OFD1 OGFR OLFML2B OR1L8 OR2M2 OR4Q3 OR5AS1 OR6C75 OR7D2 OR9G4 OSBPL8 OTOF OTULIN P2RX3 P2RY1 PABPC4L PADI1 PAPPA2 PARD3B PARN PAWR PCBP4 PCDH10 PCDH11Y PCDH17 PCDH20 PCDH9 PCDHB2 PCDHB4 PCDHB5 PCF11 PCNX3 PDE10A PDE3A PDE4B PDE4DIP PDGFRB PDK3 PDPR PDZD4 PGAM1 PGAP1 PHACTR2 PHACTR3 PHF3 PHYHIPL PIK3CG PIWIL1 PKD1L1 PLA2G1B PLD2 PLEKHG5 PLIN4 PLXNA3 PNMA2 PNO1 POLA1 POLQ POLR2A POM121L12 PPARA PPEF1 PPFIA1 PPFIA3 PPFIBP2 PPM1E PPP1R16B PPP1R3A PPP1R9A PPTC7 PRG4 PRKAR1A PRKD3 PRKG1 PRKG2 PRPF40B PSD2 PSG11 PSMB10 PSME3 PSME4 PSORS1C1 PSTPIP2 PTBP2 PTPRD PTPRE PTPRK PTPRN2 PTPRO PTPRT PUS7 QDPR RAB11FIP3 RAB11FIP4 RAB41 RABEP1 RAC2 RANBP9 RASA2 RASL10A RBBP6 RBM15 RBM43 RDH12 REDIC1 RELN RELT RFPL2 RFTN2 RFX6 RGL3 RHBDL3 RHCE RIC8A RICTOR RIMBP2 RINT1 RNF123 RNF151 RNF17 RNF180 RNPEPL1 ROGDI RP1 RP1L1 RPL11 RPS6KC1 RSAD2 RSRC1 RTN2 RTN4IP1 RUNX1T1 RXFP2 RYR1 S100A7A S1PR3 SACS SAMD9 SAMD9L SART3 SATB2 SAXO6 SBK2 SCN1A SDCCAG8 SEC14L5 SEC24A SELL SERPINA3 SERPINA4 SETBP1 SETD1A SETD5 SGCG SGMS2 SH3BP2 SHROOM2 SHTN1 SIM1 SIPA1 SIPA1L2 SIRT1 SIX2 SIX6 SLC12A4 SLC13A1 SLC1A6 SLC24A5 SLC25A15 SLC26A7 SLC28A3 SLC2A10 SLC30A8 SLC34A2 SLC35F4 SLC37A1 SLC37A2 SLC4A11 SLC6A5 SLC7A13 SLC8A3 SLCO1B1 SLFN12L SLITRK5 SMAD9 SMARCA5 SMARCAD1 SMG1 SNRK SNX13 SNX17 SOCS4 SOHLH1 SOX6 SPAG17 SPAG9 SPANXN2 SPANXN3 SPATA4 SPATA7 SPEN SPIRE2 SPMIP7 SPTAN1 SPTY2D1 SSH2 SSTR2 SSTR5 ST8SIA4 STAG1 STAG2 STIM2 STK11IP SUPT5H SUSD4 SYCP2 SYK SYNE1 SYNE2 TAB2 TAF4 TAL1 TAS2R5 TBX21 TBX22 TCEAL6 TDO2 TDRD9 TEKTL1 TENT5B TERT TES TET3 TEX15 TF TFR2 TG THBS4 THOC2 TIAM1 TIFA TIPE3 TLN2 TLR2 TLR4 TLR5 TLR8 TMCC1 TMEM131L TMEM132B TMEM59 TMPO TMPRSS3 TMX3 TNFRSF1B TNFSF18 TNIK TNIP3 TNNC1 TOMM7 TOP2A TOX4 TP53 TPM1 TPRKB TRAK2 TRAPPC6A TRAPPC9 TRIO TRNAU1AP TRPM3 TRPV6 TSC22D1 TTC12 TTC7B TTF2 TTN TUBGCP2 TULP1 UBE2J2 UBE4A UBXN1 UGT3A2 ULBP3 UMODL1 UNC13C UNC45B UNC5B UNC5D UNC80 UPB1 URGCP USH2A USP13 USP43 USP9X UTP20 UTP6 VARS1 VAV3 VCAN VIPR1 VPS13C VPS41 VPS52 VWA3A WDR44 WDR64 WDR87 WDR93 WEE1 WIPI1 WNT2B WNT7A XCR1 XIRP1 XIRP2 XPC XPNPEP2 XRN2 ZAR1 ZC3H12A ZC3H18 ZDHHC16 ZDHHC22 ZFHX3 ZFP2 ZFP37 ZFX ZFYVE1 ZFYVE16 ZFYVE26 ZIC4 ZKSCAN2 ZNF101 ZNF12 ZNF136 ZNF141 ZNF148 ZNF212 ZNF266 ZNF281 ZNF282 ZNF292 ZNF318 ZNF333 ZNF350 ZNF385B ZNF391 ZNF407 ZNF432 ZNF439 ZNF440 ZNF469 ZNF473 ZNF479 ZNF493 ZNF518B ZNF536 ZNF546 ZNF560 ZNF567 ZNF594 ZNF597 ZNF613 ZNF614 ZNF615 ZNF622 ZNF638 ZNF644 ZNF646 ZNF649 ZNF692 ZNF700 ZNF714 ZNF780B ZNF829 ZNF836 ZNF841 ZNF844 ZNF846 ZNF862 ZNF878 ZSCAN10 ZXDB ZXDC

Column: Table_4.xlsx-cox_result-id; Table_3.xlsx-limma-id
Caption: genes were significantly correlated with overall survival in rectal cancer (P < 0.05), see **Supplementary Table 4**  Click here for additional data file
Genes (118): ABCA6 ABCB4 ADAMTSL1 ADCY2 ADGRL2 AKAP6 AMOTL1 AMZ1 ANK2 AP3B2 APOE ARHGAP20 ASPN ATP10A ATP8A2 ATRNL1 C3 CALD1 CASQ2 CCIN CD163 CFH CHIT1 CMYA5 CNGA3 COL1A2 CORIN CSMD2 CYP7B1 DAAM2 DDIT4L DKK2 DMBT1 DYNC1I1 ECRG4 EDIL3 EPHA6 EPHB6 ESR1 EVC FAM13C FAM184A FCRLA FLG FLNA FLNC FMN2 GABRB3 GFPT2 GLI3 GRIN2A HAS1 HERC5 HMCN1 HOXD11 HTR2A HYDIN IFI44L IGSF10 INA INSYN1 KCNMB1 KLHL4 LCN2 LMOD1 LRRC17 LRRC4C LRRK2 MAGEE1 MASP1 MMP16 MMRN1 NAV3 NIBAN1 NRXN1 NTNG1 OBSL1 OLFML2B PABPC4L PCDH10 PCDH9 PCDHB2 PCDHB4 PCDHB5 PDE3A PDZD4 PHYHIPL PIK3CG PLIN4 PNMA2 PRG4 PRKG1 RELN RIMBP2 RNF180 RSAD2 RUNX1T1 RYR1 S1PR3 SEC14L5 SETBP1 SLC37A2 SLC8A3 SLITRK5 SSTR2 SUSD4 SYNE1 TDRD9 TENT5B THBS4 TIAM1 TIPE3 TLR8 TMEM132B TTC7B VCAN XIRP1 ZNF385B

Column: fonc-10-567931.nxml--Gene_symbol
Caption: frequent occurrence was found as the final prognostic characteristic gene signature, as shown in **Table 3**  Survival-associated gene signature screening using forward selectionADAMTSL1CSMD2FAM13CFAM184AKLHL4OLFML2BPDZD4SEC14L5SETBP1TMEM132B
Genes (10): ADAMTSL1 CSMD2 FAM13C FAM184A KLHL4 OLFML2B PDZD4 SEC14L5 SETBP1 TMEM132B

Column: Table_1.xlsx-sheet-Gene
Caption: were downloaded from m6Avar database (http://m6avar.renlab.org/) (35), and 1,150 m6A-modified genes were obtained ( **Supplementary Table 1**)  Click here for additional data file
Genes (1019): ABCA1 ABCA10 ABCA5 ABCA6 ABCB4 ABCB5 ABCC11 ABCC5 ABCC6 ABCG2 ABCG8 ABR ACACA ACLY ACOXL ACTL7B ADAM15 ADAM2 ADAM32 ADAM8 ADAMTS14 ADAMTS18 ADAMTS20 ADAMTSL1 ADAMTSL4 ADCY2 ADCY9 ADCYAP1 ADGRG5 ADGRL2 AGO3 AGTPBP1 AHR AKAP6 ALDH1A1 ALK ALOX15B ALX1 AMER2 AMN AMOTL1 AMZ1 ANK2 ANKDD1A ANKLE1 ANKRD12 ANKRD26 ANKRD50 ANKRD52 ANO7 ANXA1 AP3B2 AP3D1 AP5Z1 APEH APOE APOL1 ARFGAP1 ARFGEF3 ARHGAP18 ARHGAP20 ARHGAP42 ARHGAP5 ARHGEF15 ARHGEF26 ARHGEF33 ARID2 ARID4A ARMC12 ARMC9 ASAH2 ASAP2 ASAP3 ASCC2 ASIC4 ASPN ASTN1 ASTN2 ASXL2 ATAD3B ATG2A ATP10A ATP11C ATP2A3 ATP6V0A1 ATP6V0D2 ATP8A2 ATP8B1 ATP8B3 ATP8B4 ATRNL1 ATXN10 AURKA AXDND1 B4GALNT3 BAIAP3 BANP BAZ1A BAZ2A BIRC6 BLTP3A BOD1L1 BPTF BRD1 BRD10 BRINP3 BRWD3 BSN BZW2 C14orf93 C16orf46 C19orf38 C19orf44 C2CD2 C2CD5 C2orf80 C2orf81 C3 C8B CACNA1B CACNA2D4 CALD1 CAMSAP1 CAPN2 CAPN5 CAPN6 CAPS2 CASQ2 CATIP CATSPER3 CATSPERT CBLB CBX1 CC2D1A CC2D2A CCDC198 CCDC43 CCDC57 CCDC66 CCDC7 CCDC88C CCIN CCKBR CCNDBP1 CCNY CCSER1 CD163 CD5 CD59 CD7 CDA CDC40 CDH12 CDH6 CDHR5 CDK20 CDK4 CELSR1 CEP170 CEP350 CEP41 CFAP126 CFAP221 CFAP36 CFAP95 CFH CFHR5 CHD5 CHD9 CHEK2 CHIT1 CHP1 CHRNA6 CHST4 CIP2A CKAP2 CLCN4 CLINT1 CLN5 CLSPN CLVS2 CMYA5 CNBD1 CNBP CNGA1 CNGA3 CNOT1 CNPPD1 CNTN3 CNTN6 CNTNAP5 CNTRL COL18A1 COL1A2 COL4A3 COL4A6 COL6A1 COPA COPB2 COPS2 CORIN CPA6 CPD CPLANE1 CPLX1 CPPED1 CRLF2 CRTC2 CRYBB1 CSDE1 CSMD1 CSMD2 CSMD3 CSPP1 CTAGE6 CTBP2 CTNNA1 CTNND1 CTSD CYLC2 CYLD CYP2A6 CYP2U1 CYP7B1 CYTH4 DAAM2 DAPK3 DCAF4L2 DCAF6 DCDC2 DCHS1 DCX DDIT4L DEGS2 DENND2B DIP2C DKK2 DKK4 DLC1 DLGAP4 DLK1 DLL1 DLX6 DMBT1 DMRTB1 DNAAF3 DNAH10 DNAH11 DNAH12 DNAH17 DNAH6 DNAJC24 DNER DNMT1 DNMT3B DNTTIP1 DOCK9 DPPA5 DRC2 DRC7 DSCAM DSP DTNB DUOX1 DUS1L DUSP15 DUSP22 DYNC1I1 DYSF E2F7 ECPAS ECRG4 ECT2 EDIL3 EDN3 EEA1 EFCAB14 EFCC1 EGR4 EHBP1L1 EIF2S1 EIF3I EIF3L EIF4H EML6 ENOSF1 ENPP6 ENTPD5 EOGT EPB41 EPB41L1 EPB42 EPG5 EPHA6 EPHB6 ERP27 ESR1 ESX1 ETS1 EVC EXOSC8 EXT2 EYS F10 F2RL1 FABP1 FABP12 FAM131C FAM135B FAM13C FAM184A FAM186A FAM194C FAM47B FAT2 FBXL4 FBXO40 FBXO47 FCRLA FEM1B FGA FGF13 FHDC1 FIG4 FKBP11 FLG FLI1 FLII FLNA FLNC FMN2 FMNL3 FMO3 FOSL2 FOXK1 FOXL1 FREM2 FRMD4B FRS3 FRYL FSCB FSD1 FZD10 FZD6 GABBR2 GABRB3 GABRQ GAS2L2 GBA1 GBP6 GCDH GDAP1 GFPT2 GHSR GID8 GJA3 GK2 GLCE GLI3 GLIPR1L2 GLTPD2 GM2A GNE GNL1 GPAM GPHRB GPR156 GPR179 GPR20 GREB1L GRHL2 GRIN2A GRIN3B GRM4 GRM7 GSK3B GTF2E2 GTF2H4 GUCA1C GUCA2B H1-3 H2AP HACD1 HAO2 HAS1 HDAC11 HEATR3 HECW2 HERC1 HERC2 HERC5 HFE HIPK2 HIVEP2 HMCN1 HNF4A HOXB1 HOXB13 HOXC10 HOXD11 HPSE HRNR HSP90AA1 HSPA6 HTR2A HYDIN HYI IBSP IFI44L IFT122 IGDCC3 IGDCC4 IGF1R IGF2BP2 IGFBP3 IGSF10 IK IL17RA IL31RA IMPACT INA INSYN1 INTS1 IPO11 IRAK3 IRX3 IRX4 ISL1 IST1 ITCH ITGA9 ITGAX ITPRID1 JAK1 JAK2 JMJD1C KALRN KANSL1 KATNAL1 KATNIP KCNF1 KCNH8 KCNJ3 KCNJ9 KCNMB1 KCNQ2 KCNRG KDELR3 KDM3A KDM4B KDM5B KIAA0040 KIF15 KIF19 KIF21A KIF22 KIF9 KIN KLF6 KLF8 KLHDC7A KLHL1 KLHL4 KMT5B KNSTRN KSR2 LAMA1 LAMC1 LARP7 LAS1L LCN2 LCN9 LDHAL6A LGALS3BP LGSN LINGO3 LMO7 LMOD1 LMTK2 LONP1 LPA LRBA LRIT2 LRP1B LRP2 LRRC14 LRRC17 LRRC23 LRRC37A2 LRRC38 LRRC4C LRRC7 LRRC8D LRRCC1 LRRK1 LRRK2 LRRN3 LRRTM4 LRTM3 LTBP1 LTBP3 MAB21L1 MAD1L1 MAGEC1 MAGEE1 MANBA MAP2K1 MAP3K10 MAP3K21 MAP3K5 MAP7 MAPK1 MAPK15 MASP1 MAST4 MATN2 MATR3 MB21D2 MBNL1 MBOAT1 MBOAT2 MC5R MCCC2 MCF2 MEIOC MEP1A METTL14 MGAT4B MKI67 MKLN1 MKRN1 MLLT10 MMP11 MMP16 MMP17 MMRN1 MMS22L MORC1 MOSPD1 MPO MRGPRX1 MRNIP MRPL13 MRPS23 MRPS27 MS4A1 MSH6 MTA1 MTMR10 MTMR14 MTMR8 MTX1 MUC13 MUC15 MUC16 MUC17 MUC4 MUC6 MYH15 MYH7 MYL11 MYO15A MYOM2 MYRF MYSM1 NAA16 NAAA NALF1 NAV3 NBAS NCBP2 NCKAP5 NCKIPSD NCOR2 NES NETO1 NEUROD4 NEUROD6 NFASC NFX1 NFYC NGRN NHLRC3 NIBAN1 NIN NIPA2 NISCH NKX6-2 NLRP4 NLRP9 NLRX1 NOB1 NOP14 NOXO1 NPEPL1 NPHS1 NRAS NRG2 NRN1 NRROS NRXN1 NSL1 NTNG1 NUB1 NUCB1 NUMA1 NUP133 NUP205 NUP43 OAS2 OBSL1 OCEL1 OCRL OFD1 OGFR OLFML2B OR1L8 OR2M2 OR4Q3 OR5AS1 OR6C75 OR7D2 OR9G4 ORC5 OSBPL8 OTOF OTULIN P2RX3 P2RY1 PABPC4L PADI1 PAPPA2 PARD3B PARN PARPBP PAWR PCBP4 PCDH10 PCDH11Y PCDH17 PCDH20 PCDH9 PCDHB2 PCDHB4 PCDHB5 PCF11 PCNX3 PCNX4 PDE10A PDE3A PDE4B PDE4DIP PDGFRB PDK3 PDPR PDZD4 PGAM1 PGAP1 PHACTR2 PHACTR3 PHF3 PHYHIPL PIK3CG PIWIL1 PKD1L1 PLA2G1B PLD2 PLEKHG5 PLIN4 PLXNA3 PNMA2 PNO1 POLA1 POLQ POLR2A POM121L12 PPARA PPEF1 PPFIA1 PPFIA3 PPFIBP2 PPM1E PPP1R16B PPP1R17 PPP1R3A PPP1R9A PPTC7 PRG4 PRKAR1A PRKD3 PRKG1 PRKG2 PRPF40B PSD2 PSG11 PSMB10 PSME3 PSME4 PSORS1C1 PSTPIP2 PTBP2 PTPRD PTPRE PTPRK PTPRN2 PTPRO PTPRT PUS7 QDPR RAB11FIP3 RAB11FIP4 RAB41 RABEP1 RAC2 RANBP9 RASA2 RASL10A RBBP6 RBBP8NL RBM15 RBM43 RDH12 REDIC1 RELN RELT RFPL2 RFTN2 RFX6 RGL3 RHBDL3 RHCE RIC8A RICTOR RIMBP2 RINT1 RNF123 RNF151 RNF17 RNF180 RNPEPL1 ROGDI RP1 RP1L1 RPL11 RPS6KC1 RSAD2 RSRC1 RTN2 RTN4IP1 RUNX1T1 RXFP2 RYR1 S100A7A S1PR3 SACS SAMD9 SAMD9L SART3 SATB2 SAXO6 SBK2 SCN1A SCP2D1 SDCCAG8 SEC14L5 SEC24A SELL SERPINA3 SERPINA4 SETBP1 SETD1A SETD5 SGCG SGMS2 SH3BP2 SHROOM2 SHTN1 SIM1 SIPA1 SIPA1L2 SIRT1 SIX2 SIX6 SLC12A4 SLC13A1 SLC1A6 SLC24A5 SLC25A15 SLC26A7 SLC28A3 SLC2A10 SLC30A8 SLC34A2 SLC35F4 SLC37A1 SLC37A2 SLC4A11 SLC6A5 SLC7A13 SLC8A3 SLCO1B1 SLFN12L SLITRK5 SMAD9 SMARCA5 SMARCAD1 SMG1 SNRK SNX13 SNX17 SOCS4 SOHLH1 SOX6 SPAG17 SPAG9 SPANXN2 SPANXN3 SPATA31D1 SPATA31F1 SPATA4 SPATA7 SPEN SPIRE2 SPMIP7 SPTAN1 SPTY2D1 SSH2 SSTR2 SSTR5 SSUH2 ST8SIA4 STAG1 STAG2 STIM2 STK11IP STMP1 SUCO SUPT5H SUSD4 SWT1 SYCP2 SYK SYNE1 SYNE2 SYNE3 TAB2 TAF4 TAL1 TAS2R5 TBX21 TBX22 TCEAL6 TDO2 TDRD9 TEKTL1 TENM4 TENT5B TERT TES TET3 TEX15 TF TFR2 TG THBS4 THOC2 TIAM1 TIFA TIPE3 TLN2 TLR2 TLR4 TLR5 TLR8 TMCC1 TMEM131L TMEM132B TMEM59 TMPO TMPRSS11E TMPRSS3 TMX3 TNFRSF1B TNFSF18 TNIK TNIP3 TNNC1 TOMM7 TOP2A TOX4 TP53 TPM1 TPRKB TRAK2 TRAPPC6A TRAPPC9 TRIO TRNAU1AP TRPM3 TRPV6 TSC22D1 TTC12 TTC7B TTF2 TTI1 TTN TUBGCP2 TULP1 UBE2J2 UBE4A UBXN1 UGT3A2 ULBP3 UMODL1 UNC13C UNC45B UNC5B UNC5D UNC79 UNC80 UPB1 URGCP USH2A USP13 USP43 USP9X UTP20 UTP6 VARS1 VAV3 VCAN VIPR1 VPS13C VPS41 VPS52 VWA3A WDR44 WDR64 WDR87 WDR93 WEE1 WIPI1 WNT2B WNT7A XCR1 XIRP1 XIRP2 XPC XPNPEP2 XRN2 YBX3 ZAR1 ZBTB21 ZC3H12A ZC3H18 ZDHHC16 ZDHHC22 ZFHX3 ZFP2 ZFP37 ZFX ZFYVE1 ZFYVE16 ZFYVE26 ZIC4 ZKSCAN2 ZNF101 ZNF112 ZNF12 ZNF136 ZNF141 ZNF148 ZNF212 ZNF266 ZNF281 ZNF282 ZNF292 ZNF318 ZNF333 ZNF350 ZNF385B ZNF391 ZNF407 ZNF432 ZNF439 ZNF440 ZNF469 ZNF473 ZNF479 ZNF493 ZNF518B ZNF536 ZNF546 ZNF560 ZNF567 ZNF594 ZNF597 ZNF613 ZNF614 ZNF615 ZNF622 ZNF638 ZNF644 ZNF646 ZNF649 ZNF692 ZNF700 ZNF714 ZNF780B ZNF829 ZNF836 ZNF841 ZNF844 ZNF846 ZNF862 ZNF878 ZSCAN10 ZXDB ZXDC

Column: Table_1.xlsx-sheet-Ensembl_Gene_ID
Caption: were downloaded from m6Avar database (http://m6avar.renlab.org/) (35), and 1,150 m6A-modified genes were obtained ( **Supplementary Table 1**)  Click here for additional data file
Genes (1014): ABCA1 ABCA10 ABCA5 ABCA6 ABCB4 ABCB5 ABCC11 ABCC5 ABCC6 ABCG2 ABCG8 ABR ACLY ACOXL ACTL7B ADAM15 ADAM2 ADAM32 ADAM8 ADAMTS14 ADAMTS18 ADAMTS20 ADAMTSL1 ADAMTSL4 ADCY2 ADCY9 ADCYAP1 ADGRE5 ADGRG5 ADGRL2 AGO3 AGTPBP1 AHR AKAP6 ALDH1A1 ALK ALOX15B ALX1 AMER2 AMN AMOTL1 AMZ1 ANK2 ANKDD1A ANKLE1 ANKRD12 ANKRD26 ANKRD50 ANKRD52 ANO7 ANXA1 AP3B2 AP3D1 AP5Z1 APEH APOE APOL1 ARFGAP1 ARFGEF3 ARHGAP18 ARHGAP20 ARHGAP42 ARHGAP5 ARHGEF15 ARHGEF26 ARHGEF33 ARID2 ARID4A ARMC12 ARMC9 ASAH2 ASAP2 ASAP3 ASCC2 ASIC4 ASPN ASTN1 ASTN2 ASXL2 ATAD3B ATG2A ATP10A ATP11C ATP2A3 ATP6V0A1 ATP6V0D2 ATP8A2 ATP8B1 ATP8B3 ATP8B4 ATRNL1 ATXN10 AURKA AXDND1 B4GALNT3 BAIAP3 BANP BAZ1A BAZ2A BIRC6 BLTP3A BOD1L1 BPTF BRD1 BRD10 BRINP3 BRWD3 BSN BZW2 C14orf93 C16orf46 C19orf38 C19orf44 C2CD2 C2CD5 C2orf80 C3 C8B CACNA1B CACNA2D4 CALD1 CAMSAP1 CAPN2 CAPN5 CAPN6 CAPS2 CASQ2 CATIP CATSPER3 CATSPERT CBLB CBX1 CC2D1A CC2D2A CCDC198 CCDC43 CCDC57 CCDC66 CCDC7 CCDC88C CCIN CCKBR CCNDBP1 CCNY CCSER1 CD163 CD5 CD59 CD7 CDA CDC40 CDH12 CDH6 CDHR5 CDK20 CDK4 CELSR1 CEP170 CEP350 CEP41 CFAP126 CFAP221 CFAP36 CFAP95 CFH CFHR5 CHD5 CHD9 CHEK2 CHIT1 CHP1 CHRNA6 CHST4 CIP2A CKAP2 CLCN4 CLINT1 CLN5 CLSPN CLVS2 CMYA5 CNBD1 CNBP CNGA1 CNGA3 CNOT1 CNPPD1 CNTN3 CNTN6 CNTNAP5 CNTRL COL18A1 COL1A2 COL4A3 COL4A6 COL6A1 COPA COPB2 COPS2 CORIN CPA6 CPD CPLANE1 CPLX1 CPPED1 CRLF2 CRTC2 CRYBB1 CSDE1 CSMD1 CSMD2 CSMD3 CSPP1 CTAGE6 CTBP2 CTNNA1 CTNND1 CTSD CYLC2 CYLD CYP2A6 CYP2U1 CYP7B1 CYTH4 DAAM2 DAPK3 DCAF4L2 DCAF6 DCDC2 DCHS1 DCX DDIT4L DEGS2 DENND2B DIP2C DKK2 DKK4 DLC1 DLGAP4 DLK1 DLL1 DLX6 DMBT1 DMRTB1 DNAAF3 DNAH10 DNAH11 DNAH12 DNAH17 DNAH6 DNAJC24 DNER DNMT1 DNMT3B DNTTIP1 DOCK9 DPPA5 DRC2 DRC7 DSCAM DSP DTNB DUOX1 DUS1L DUSP15 DUSP22 DYNC1I1 DYSF E2F7 ECPAS ECRG4 ECT2 EDIL3 EDN3 EEA1 EFCAB14 EFCC1 EGR4 EHBP1L1 EIF2S1 EIF3I EIF3L EIF4H EML6 ENOSF1 ENPP6 ENTPD5 EOGT EPB41 EPB41L1 EPB42 EPG5 EPHA6 EPHB6 ERP27 ESR1 ESX1 ETS1 EVC EXOSC8 EXT2 EYS F10 F2RL1 FABP1 FABP12 FAM131C FAM135B FAM13C FAM184A FAM186A FAM194C FAM47B FAT2 FBXL4 FBXO40 FBXO47 FCRLA FEM1B FGA FGF13 FHDC1 FIG4 FKBP11 FLG FLI1 FLII FLNA FLNC FMN2 FMNL3 FMO3 FOSL2 FOXK1 FOXL1 FREM2 FRMD4B FRS3 FRYL FSCB FSD1 FZD10 FZD6 GABBR2 GABRB3 GBA1 GBP6 GCDH GDAP1 GFPT2 GHSR GID8 GJA3 GK2 GLCE GLI3 GLIPR1L2 GLTPD2 GM2A GNE GNL1 GPAM GPHRB GPR156 GPR20 GREB1L GRHL2 GRIN2A GRIN3B GRM4 GRM7 GSK3B GTF2E2 GTF2H4 GUCA1C GUCA2B H1-3 H2AP HACD1 HAO2 HAS1 HDAC11 HEATR3 HECW2 HERC1 HERC2 HERC5 HFE HIPK2 HIVEP2 HMCN1 HNF4A HOXB1 HOXB13 HOXC10 HOXD11 HPSE HRNR HSP90AA1 HSPA6 HTR2A HYDIN HYI IBSP IFI44L IFT122 IGDCC3 IGDCC4 IGF1R IGF2BP2 IGFBP3 IGSF10 IK IL17RA IL31RA IMPACT INA INSYN1 INTS1 IPO11 IRAK3 IRX3 IRX4 ISL1 IST1 ITCH ITGA9 ITGAX ITPRID1 JAK1 JAK2 JMJD1C KALRN KANSL1 KAT14 KATNAL1 KATNIP KCNF1 KCNH8 KCNJ3 KCNJ9 KCNMB1 KCNQ2 KCNRG KDELR3 KDM3A KDM4B KDM5B KIAA0040 KIF15 KIF19 KIF21A KIF22 KIF9 KIN KLF6 KLF8 KLHDC7A KLHL1 KLHL4 KMT5B KNSTRN KSR2 LAMA1 LAMC1 LARP7 LAS1L LCN2 LCN9 LDHAL6A LGALS3BP LGSN LINGO3 LMO7 LMOD1 LMTK2 LONP1 LPA LRBA LRIT2 LRP1B LRP2 LRRC14 LRRC17 LRRC23 LRRC37A2 LRRC38 LRRC4C LRRC7 LRRC8D LRRCC1 LRRK1 LRRK2 LRRN3 LRRTM4 LRTM3 LTBP1 LTBP3 MAB21L1 MAD1L1 MAGEC1 MAGEE1 MANBA MAP2K1 MAP3K10 MAP3K21 MAP3K5 MAP7 MAPK1 MAPK15 MARCHF11 MASP1 MAST4 MATN2 MATR3 MB21D2 MBNL1 MBOAT1 MBOAT2 MC5R MCCC2 MCF2 MEIOC MEP1A METTL14 MGAT4B MKI67 MKLN1 MKRN1 MLLT10 MMP11 MMP16 MMP17 MMRN1 MMS22L MORC1 MOSPD1 MPO MRGPRX1 MRNIP MRPL13 MRPS23 MRPS27 MS4A1 MSH6 MTA1 MTMR10 MTMR14 MTMR8 MTX1 MUC13 MUC15 MUC16 MUC17 MUC4 MUC6 MYH15 MYH7 MYL11 MYO15A MYOM2 MYRF MYSM1 NAA16 NAAA NALF1 NAV3 NBAS NCBP2 NCKAP5 NCKIPSD NCOR2 NES NETO1 NEUROD4 NEUROD6 NFASC NFX1 NFYC NGRN NHLRC3 NIBAN1 NIN NIPA2 NISCH NKX6-2 NLRP4 NLRP9 NLRX1 NOB1 NOP14 NOXO1 NPHS1 NRAS NRG2 NRN1 NRROS NRXN1 NSL1 NTNG1 NUB1 NUCB1 NUMA1 NUP133 NUP205 NUP43 OAS2 OBSL1 OCEL1 OCRL OFD1 OGFR OLFML2B OR1L8 OR2M2 OR4Q3 OR5AS1 OR6C75 OR7D2 OR9G4 ORC5 OSBPL8 OTOF OTULIN P2RX3 P2RY1 PABPC4L PADI1 PALS2 PAPPA2 PARD3B PARN PARPBP PAWR PCBP4 PCDH10 PCDH11Y PCDH17 PCDH9 PCDHB2 PCDHB4 PCDHB5 PCF11 PCNX3 PCNX4 PDE10A PDE3A PDE4B PDE4DIP PDGFRB PDK3 PDPR PDZD4 PGAM1 PGAP1 PHACTR2 PHACTR3 PHF3 PHYHIPL PIK3CG PIWIL1 PKD1L1 PLA2G1B PLD2 PLEKHG5 PLIN4 PLXNA3 PNMA2 PNO1 POLA1 POLQ POLR2A POM121L12 PPARA PPEF1 PPFIA1 PPFIA3 PPFIBP2 PPM1E PPP1R16B PPP1R17 PPP1R3A PPP1R9A PPTC7 PRG4 PRKAR1A PRKD3 PRKG1 PRKG2 PRPF40B PSD2 PSG11 PSMB10 PSME3 PSME4 PSORS1C1 PSTPIP2 PTBP2 PTPRD PTPRE PTPRK PTPRN2 PTPRO PTPRT PUS7 QDPR RAB11FIP3 RAB11FIP4 RAB41 RABEP1 RAC2 RANBP9 RASA2 RASL10A RBBP6 RBBP8NL RBM15 RBM43 RDH12 REDIC1 RELN RELT RFPL2 RFTN2 RFX6 RGL3 RHBDL3 RHCE RIC8A RICTOR RIMBP2 RINT1 RNF123 RNF151 RNF17 RNF180 RNPEPL1 ROGDI RP1 RP1L1 RPL11 RPS6KC1 RSAD2 RSRC1 RTN2 RTN4IP1 RUNX1T1 RXFP2 RYR1 S100A7A S1PR3 SACS SAMD9 SAMD9L SART3 SATB2 SAXO6 SBK2 SCN1A SCP2D1 SDCCAG8 SEC14L5 SEC24A SELL SERPINA3 SERPINA4 SETBP1 SETD1A SETD5 SGCG SGMS2 SH3BP2 SHROOM2 SHTN1 SIM1 SIPA1 SIPA1L2 SIRT1 SIX2 SIX6 SLC12A4 SLC13A1 SLC1A6 SLC24A5 SLC25A15 SLC26A7 SLC28A3 SLC2A10 SLC30A8 SLC34A2 SLC35F4 SLC37A1 SLC37A2 SLC4A11 SLC6A5 SLC7A13 SLC8A3 SLCO1B1 SLFN12L SLITRK5 SMAD9 SMARCA5 SMARCAD1 SMG1 SNRK SNX13 SNX17 SOCS4 SOHLH1 SOX6 SPAG17 SPAG9 SPANXN3 SPATA31D1 SPATA31F1 SPATA4 SPATA7 SPEN SPIRE2 SPMIP7 SPTAN1 SPTY2D1 SSH2 SSTR2 SSTR5 SSUH2 ST8SIA4 STAG1 STAG2 STIM2 STK11IP STMP1 SUCO SUPT5H SUSD4 SWT1 SYCP2 SYK SYNE1 SYNE2 SYNE3 TAB2 TAF4 TAL1 TAS2R5 TBX21 TBX22 TDO2 TDRD9 TEKTL1 TENM4 TENT5B TERT TES TET3 TEX15 TF TFR2 TG THBS4 THOC2 TIAM1 TIFA TIPE3 TLN2 TLR2 TLR4 TLR5 TLR8 TMCC1 TMEM131L TMEM132B TMEM59 TMPO TMPRSS11E TMPRSS3 TMX3 TNFRSF1B TNFSF18 TNIK TNIP3 TNNC1 TOMM7 TOP2A TOX4 TP53 TPM1 TPRKB TRAK2 TRAPPC6A TRAPPC9 TRIO TRNAU1AP TRPM3 TRPV6 TSC22D1 TTC12 TTC7B TTF2 TTI1 TTN TUBGCP2 TULP1 UBE2J2 UBE4A UBXN1 UGT3A2 ULBP3 UMODL1 UNC13C UNC45B UNC5B UNC5D UNC79 UNC80 UPB1 URGCP USH2A USP13 USP43 USP9X UTP20 UTP6 VARS1 VAV3 VCAN VIPR1 VPS13C VPS41 VPS52 VWA3A WDR44 WDR64 WDR87 WDR93 WEE1 WIPI1 WNT2B WNT7A XCR1 XIRP1 XIRP2 XPC XPNPEP2 XRN2 YBX3 ZAR1 ZBTB21 ZC3H12A ZC3H18 ZDHHC16 ZDHHC22 ZFHX3 ZFP2 ZFP37 ZFX ZFYVE1 ZFYVE16 ZFYVE26 ZIC4 ZKSCAN2 ZNF101 ZNF112 ZNF12 ZNF136 ZNF141 ZNF148 ZNF212 ZNF266 ZNF281 ZNF282 ZNF292 ZNF318 ZNF333 ZNF350 ZNF385B ZNF391 ZNF407 ZNF432 ZNF439 ZNF440 ZNF469 ZNF473 ZNF479 ZNF493 ZNF518B ZNF536 ZNF546 ZNF560 ZNF567 ZNF594 ZNF597 ZNF613 ZNF614 ZNF615 ZNF622 ZNF638 ZNF644 ZNF646 ZNF649 ZNF692 ZNF700 ZNF714 ZNF780B ZNF829 ZNF836 ZNF841 ZNF844 ZNF846 ZNF862 ZNF878 ZSCAN10 ZXDB ZXDC

Column: Table_5.xlsx-10个特征基因与13个调节因子之间的关系-id
Caption: to some degree ( Figure 8A ). The detailed correlation coefficients were shown in **Supplementary Table 5**  Click here for additional data file
Genes (13): ALKBH5 FTO HNRNPC METTL14 METTL3 RBM15 VIRMA WTAP YTHDC1 YTHDC2 YTHDF1 YTHDF2 ZC3H13
